Paper: PMC9489684
Source: Rummagene, which extracts columns of genes from supplementary tables. Genes are given as human symbols even where the study used another organism, and not in the table's order.

Column: 42003_2022_3953_MOESM8_ESM.xlsx-Sheet1-Unnamed_1
Caption: for and identified SVs overlapping with CDSs belonging to 461 protein-coding genes (Supplementary Data **2**)  Supplementary Data 2
Genes (421): ADAM29, ADAMTS8, ADAT2, ADGRG5, ADH1B, ADPRHL1, AHNAK, AHNAK2, AKR1A1, ALDH8A1, ALG1L2, AMY1A, AMY2A, ANKRD30B, ANKRD31, ANKRD36B, ANXA8L1, APOBEC3A, APOBEC3B, APOC1, ARFGEF2, ARL13B, ARL2, ASAH1, ASTN2, ATXN1, ATXN3, BET1L, BOLA2-SMG1P6, BTNL3, BTNL8, C21orf58, C22orf42, C9orf152, CALB2, CASP10, CCDC40, CCDC61, CCDC77, CDC14C, CDK10, CEL, CEMIP2, CGAS, CGREF1, CLEC18B, CLIC6, CLTCL1, CRYBG2, CSHL1, CTAGE8, CTBP1, CTSH, CWH43, CYBC1, CYCS, CYP2A6, CYP4F2, DCAF13, DDTL, DHDH, DNAAF8, DNAJC25, DRC1, DSPP, ELP4, ENOSF1, EPHA6, EPPK1, EPS8L1, ERAP2, EXO5, FADS6, FAM167A, FAM171A2, FAM90A10, FAM90A22, FAM90A23, FAM90A26, FAM90A8, FAM90A9, FBXO25, FCGR3B, FDFT1, FFAR3, FKBP9, FLG, FLG2, FOLH1, FOXD4L3, FOXO1, FOXO3B, FSCB, FUT2, GABPB2, GATC, GH1, GIPC3, GLB1L3, GLG1, GOLGA6L1, GOLGA6L2, GOLGA6L22, GOLGA6L6, GOLGA6L7, GOLGA8M, GP1BA, GPC1, GPR42, GRM1, GRM5, GSTM1, GSTT2B, H3Y2, HBG1, HBG2, HBZ, HLA-DRB5, HMOX1, HNRNPCL4, HP, HPR, HRCT1, HRNR, HTR3E, ICOSLG, IFIT3, IFNA16, IFNA17, IGFL3, IMMP2L, IQSEC3, IVL, IZUMO4, KAZALD1, KDM4C, KIF25, KLHDC7B, KLRB1, KLRC2, KRTAP1-1, KRTAP10-4, KRTAP10-6, KRTAP2-2, KRTAP2-4, KRTAP4-1, KRTAP4-11, KRTAP4-12, KRTAP4-16, KRTAP4-3, KRTAP4-7, KRTAP4-9, KRTAP5-3, KRTAP5-4, KRTAP5-5, KRTAP5-7, KRTAP5-8, KRTAP9-6, KRTAP9-7, LCA5L, LCE1D, LCE3B, LCE3C, LCE3D, LCE3E, LGALS9C, LIAT1, LILRA6, LILRB3, LMBR1, LRRC37A3, LYRM4, MAD1L1, MAP2K3, MAP3K19, MBD3L3, MBD3L4, MED6, MELK, METTL6, MICB, MOBP, MRGPRG, MRM2, MRPL17, MTRES1, MUC20, MUC7, NAIP, NBPF14, NBPF26, NEIL2, NMRK2, NOMO2, NOTCH2NLC, NPIPA1, NPIPA2, NPIPA5, NPIPA7, NPIPA8, NPIPA9, NPIPB11, NPIPB12, NPIPB13, NPIPB15, NPIPB2, NPIPB3, NPIPB4, NPIPB5, NPIPB6, NPIPB7, NPIPB8, NPIPB9, NTNG2, NUDT1, OGFR, OR13C2, OR13C5, OR2A1, OR2A7, OR2AG1, OR2AP1, OR2T10, OR2T11, OR2T4, OR4C11, OR4C6, OR4F17, OR4P4, OR4S2, OR51A2, OR51A4, OR51I1, OR51I2, OR51Q1, OR52N1, OR52N5, OR56B2, OR5P2, OR8G1, OR8U1, ORC3, OVGP1, PBXIP1, PCDHA10, PCDHA3, PCDHA7, PCDHA8, PCDHA9, PCDHGA10, PCDHGA12, PCDHGB6, PCDHGB7, PDCD2L, PDE4DIP, PEX3, PEX5, PGLYRP2, PIEZO1, POTEB, POTEB2, POTEB3, POTED, POTEG, POTEH, POTEI, POTEJ, PPIL3, PPL, PRAMEF1, PRAMEF11, PRAMEF13, PRAMEF15, PRAMEF18, PRAMEF26, PRAMEF9, PRB1, PRB2, PRB3, PRB4, PRDM9, PRH1, PSG4, PSG9, PSMC2, PXN, RAB6C, RABGAP1L, RAP1GAP2, RASSF6, RDH13, REST, RGPD1, RP1L1, RSPH14, RTP5, SAMD1, SARDH, SBSN, SCYGR7, SEC22B, SEMG1, SIGLEC14, SIRPB1, SLC19A1, SLC25A24, SLC25A32, SLC35B3, SLC39A12, SLC9A3, SMCO2, SMR3A, SNX31, SNX8, SORD, SPACA9, SPATA21, SPATA33, SPATA45, SPDYE5, SPG7, SPIDR, SPMIP4, SPRR3, SPTLC3, SSC5D, SSU72L4, STOML3, STOX1, TAF11L13, TAF11L14, TAF11L2, TAF11L7, TBC1D26, TBC1D3C, TCHH, TCN1, TDP2, TEKT2, TIRAP, TLR1, TLR6, TMED3, TMEM202, TMEM44, TMIGD3, TPRX1, TPSAB1, TRAPPC2L, TRIAP1, TRIB3, TRIM48, TRIM49D1, TRIM49D2, TRIM5, TRIM64, TSLIG3B, TTI1, TTLL10, TUBA3C, TUBA3D, TUBA3E, TUBB8, TUBB8B, TYR, UBC, UBXN11, UPK3B, USP17L1, USP17L10, USP17L11, USP17L12, USP17L13, USP17L15, USP17L17, USP17L2, USP17L3, USP17L4, USP17L8, USP18, VEGFB, WASHC2C, WHRN, WSB1, ZAN, ZFHX3, ZFPM1, ZNF154, ZNF208, ZNF224, ZNF229, ZNF286A, ZNF43, ZNF433, ZNF534, ZNF544, ZNF559, ZNF57, ZNF595, ZNF626, ZNF658, ZNF66, ZNF676, ZNF678, ZNF679, ZNF696, ZNF705B, ZNF71, ZNF718, ZNF737, ZNF813, ZNF816, ZNF83, ZNF844, ZNF85, ZNF860, ZNF875, ZNF880, ZNF90, ZNF93, ZNF99
